Paper: PMC7218560
Gene lists read by software from the paper's tables and supplementary files (Rummagene). Names were converted to human gene symbols, whatever the organism studied; row order is not kept.

Column: 13148_2020_846_MOESM3_ESM.docx-0-Gene_name
Caption: or unmethylated alleles of the 16 genes (Additional file 1: Figure S1A, Additional file **3**)  Additional file 3: Table S2. Primer sequences targeting methylated or unmethylated alleles for methylation-specific polymerase chain reactions of the 16 genes identified via methylated CpG-island amplification-Solexa sequencing
Genes (15): AIRE ALOX12 FANK1 GOLGA7B KIF17 MNX1 NETO1 RIPK4 RNASET2 RNF126 SEC14L2 SERHL2 SERPINE2 VIM WDFY1
